Paper: PMC8399823
Gene lists read by software from the paper's tables and supplementary files (Rummagene). Names were converted to human gene symbols, whatever the organism studied; row order is not kept.

Column: 12889_2021_Article_11575.nxml--No
Caption: the Job Demand-Control model, comprises the following subscales: skill discretion (6 items, α = .**5**)  JCQ-20 factor scoring parameters and variable rangesF1F2F3F4F5F6F7F8
Genes (6): F3, F8, ATP5PF, F5, F2, F7
